Gene lists read by software from the paper's tables and supplementary files (Rummagene). Names were converted to human gene symbols, whatever the organism studied; row order is not kept.

Genes (5): KRT14, KRT15, KRT16, KRT17, KRT18
Column: 12909_2026_10254_MOESM1_ESM.pdf-11-Code

Paper: PMC13791705
